Gene lists read by software from the paper's tables and supplementary files (Rummagene). Names were converted to human gene symbols, whatever the organism studied; row order is not kept.

Genes (5): BAK1, BAX, BID, EP300, GAPDH
Column: 12951_2021_Article_1013.nxml--Gene
Caption: To examine the effects of the NPs on oxygen-dependent signaling in **1**  Sense and anti-sense primers for real-time PCRHIF-1αHIF-1βp300CBPBAXBAKBIDCaspase-3GAPDH

Paper: PMC8482624
